Paper: PMC7831195 (part 2 of 2)
Gene lists read by software from the paper's tables and supplementary files (Rummagene). Names were converted to human gene symbols, whatever the organism studied; row order is not kept.

Column: 13148_2020_997_MOESM2_ESM.xlsx-Sheet1-nearestGeneName
Caption: Linear regression analysis was conducted on the **2**  Additional file 2: Table S1. Top 3,264 differentially methylated CpG sites in sperm by BMI from Illumina 450k analysis
Genes (2203): HCAR3 PRSS23 NIPAL2 HTR6 SPAG6 PDXDC1 AQP11 TBX5 ELMO1 GEMIN8 RPRM HOXB9 BTBD3 CFAP20DC TEX13B PREP STAT4 TMEM14C TMEM18 EGR2 SYT14 ETFDH KIF13B MUC6 VWA5B1 PCDHGA5 BPIFB4 MGARP NOPCHAP1 PPM1H KCNJ1 ATG7 COL23A1 EPHA10 TIMELESS FSTL4 ARHGEF10 C5orf47 NOXRED1 KCNT1 FFAR4 WDR75 UBE2J2 PRDM13 SP1 RTN4RL1 LDLRAP1 SLC12A9 PMP22 LHX8 ZNF532 TAF7L SAP130 SLITRK1 PROX1 OTP CACNA1A TTC21B MYF6 TLCD4-RWDD3 LMTK1 STT3B HPSE2 SHANK2 TPM1 DBNL ALG14 RXFP3 YME1L1 FGF10 IGF2BP3 KCNH8 GUCY2D HNRNPA2B1 TBCEL ATP11A RASL11A LRPAP1 GALNS BACE2 ZBTB47 MEIS2 NCLN CIMIP1 NRDC DDIAS RPP30 CDC50B CHRNA3 GBX2 CCDC62 ARL6IP5 CCSER2 CHCHD3 MELTF SAXO2 ZMYM1 PRDX1 RPTOR RBM46 CITED4 NPL PYGM HPCAL1 FGR DCLRE1A MYO10 ZBTB7A ITGA1 SUCLG1 DDT ATOH7 YIPF6 CYB561 ZNF266 TMSB4X PDE5A DIP2C STAM2 SLIT2 ERICH3 ZNF423 BRMS1L HOXB7 CALD1 IL2RA TXLNA TNFSF11 SYNRG IGFN1 EN1 CBX8 ENTPD1 KCTD4 USP36 H4C1 SLC12A8 RSRP1 CDK6 NUP35 MAPK8IP3 JARID2 FAM20B CMIP DRC2 GNA12 USP5 TNNT1 CARS2 SVOPL HMGA2 TAF7 ODC1 OPRM1 DHDDS UCP1 IFNAR2 DENND3 DOCK5 TRIO COL5A1 LRRC3B SELENOW RRAS2 INPP5A ZBTB35 ALOX5 GLOD4 TBCB AMER1 VAX1 PLOD2 SLC6A17 CHORDC1 IKBIP CYFIP1 DLX5 UACA ADAM29 ZSCAN18 WDR93 RNF7 ACER2 KATNB1 SCRT2 ARHGAP40 PITPNM3 XPNPEP1 CABLES1 TERT BRAF RUNX1T1 IL23A ME2 CDK18 HSPE1-MOB4 EPC2 CHEK2 COPS7B MAGEF1 RNF212 GCLC ITPR2 INTS5 ETV6 MKRN3 PRR4 UNC119 SLC4A4 LARP4B MARS2 TMEM192 AUTS2 KCNB1 SLC20A2 SNX3 SSPN MLH1 CDC14B SRPK1 ARPP21 MYO5B MTA3 SPO11 PNLIPRP1 NPM1 PSMA5 SLC5A6 SNX16 LDLRAD3 NFATC1 HES7 CALCR ACACB CLASRP SYAP1 TGFBR2 NRP1 DCAF8 KRT23 HLX EMCN EDC4 NRN1 GCDH SLC16A11 CEP250 DACT1 CARNMT1 AGAP1 NAP1L5 NKIRAS2 MEIS1 FBXL19 SEMA6B AFF1 PACRG SLC47A1 PPP1CC CDH23 FOXI3 PCGF3 PSTK DLGAP1 B3GNT6 SMARCAL1 VSIG2 GRHL2 LPO PLPPR1 ANKH METTL16 CHRNB2 SPRY2 ADAM19 RALYL FASTKD4 REEP1 LHX9 MSN PILRA ASB6 METTL6 STAC3 FOSL1 TBX10 FAM171A1 PCDH10 TOMM70 ADCYAP1 CAMK1G PSMC3IP FLI1 TDRD3 RILPL2 EFCC1 PON3 PPIG RELT IRX3 DLL4 HSPA13 DDX4 RALGPS1 PARN LAMA2 GABPA EIF2B5 CXXC5 KCTD9 BRSK2 SIX4 STK32C AFDN EVX2 HOXA5 CGAS PRKCI LRRC23 HEXIM2 SAR1B CENPQ CENATAC ANO8 STEEP1 NR4A3 RHOBTB2 LUZP2 CEP44 ARHGAP39 FTO PRDM16 DDX17 MYOZ2 PAAF1 OCIAD2 SLC37A3 RERG MIPOL1 INPP4B MS4A14 SLC9A9 SYT7 UBE2D3 MRAP2 EPCAM HECTD4 XRN1 CHCHD1 PELI2 MFN2 PPP3CA RBMS3 RPIA GPHB5 RAB40AL PRKRIP1 RUNDC3A ENPP2 SOX6 NUP93 EMSY SMOC2 TMEM216 ZNF500 HEATR5B SULT1B1 IPCEF1 TBC1D26 THRA FNDC4 ALG1 PLEKHA7 GIPC1 WNT3A MAP3K19 SHOX2 TRMT13 FZD6 SMIM43 SH3RF3 EMC8 DNAI7 RTKN PACRGL FKBP5 ELF2 LDLRAD4 KIF11 ADPRHL1 LRP1B CPXM2 TMEM156 SLC36A1 SIL1 SLC17A9 UPP2 ANP32A POU3F2 DDAH1 DLK1 TMEM109 DCHS2 ELL VGLL2 FGF2 AGTR1 PTRH1 GPATCH4 AOAH KRT17 MGA KDM6B NTN1 TFAP2B EPN2 GCOM1 INPP1 TNFAIP8 ZNF2 NAA40 SCARB2 ZNF157 GCC1 ARHGAP31 PHIP NTN4 SPRED1 FRMPD2 SIX1 NTRK3 ATP6V0D2 RIOX2 FGFR1 STRN TTC33 PCDHB2 DSC3 HTR5A SHROOM3 SACK1D ZNF514 MON1A BMP2 NUP210 USP6 CNPY1 KLF13 TTC12 CDK14 KLF7 ZZZ3 BAZ1B STAT5A TOP6BL CHST6 CDKN1A DAB1 ATP13A5 USPL1 DUS2 PKNOX2 FYB1 NLGN4Y DNAJC13 SLC39A5 HGSNAT MIDEAS FAM13A SMARCA2 TBC1D22A TXNRD1 EGLN3 EPPIN TCF24 IGDCC3 CA3 TAF4B MCM7 GNL3 SH3BP4 LHX5 WDR17 ADARB2 AHCYL2 GOLGA3 ELOB SLC24A4 FBLN7 ZNF575 KIF16B FAM3A EMC4 NACA MYO18A GUCY1B1 SMURF1 UBE2O HOXA2 KRTAP3-3 APOLD1 MISP DPP8 PCDHGA4 ARG1 NALCN FAM181B TBX15 LHX3 CPM PTPN22 IRF8 ABCB5 CENPF ALG5 USP8 JADE1 AKAP13 CD34 PAX6 C5orf46 CLCF1 SGIP1 ARID1A IRS2 BCL11A LEP HAUS2 PGBD5 SAXO1 PRAC1 DTL CACNA1C RAD52 TMEM92 ABHD8 CPNE9 RNF13 GPM6A ARL15 NRXN2 BIN2 NMRK1 MPHOSPH9 RHOD PDS5A POU5F1B WIPF1 FLAD1 BIRC6 NEFM PTGR2 CELF6 SRM H3C1 FOXL2NB RFTN1 SERPINE1 PHKG2 MBNL1 LRIG1 LIMD1 RBBP8 MPV17L RCSD1 L1CAM TMTC4 CYP2F1 LAMTOR5 ERG TJP2 MAPKAP1 ZPBP2 GANC DRC4 RADIL H3C6 PCDH17 PAX5 POLR2H ADRA1B PPIB PEG10 SYT2 MIER2 MAF NPY1R GATA3 UNC93A FHAD1 CUX1 TLE1 HTR3B AFG1L TENM3 AHCYL1 CLEC4C HECW2 ATG9B STON2 SORBS1 PLA2G6 CEP89 SIRAL1 SACS SLC16A2 RTF2 CORO1C MACF1 SPTB NEGR1 PRRX1 COL18A1 TBXA2R POM121C GSDMA CRHR2 BAZ2A TSLP RBM11 CLCN5 DNAAF11 FAM180B NEK5 RHOQ TMEM242 MOCS2 KLK12 GRIK3 SPG7 NKAIN2 DMRTA2 CALCOCO1 PRELID3B NPY2R LRCH1 CSNK1A1 YLPM1 MCM9 DYNLRB2 OSBP HAS3 ZFYVE16 DGAT1 CCDC160 TNFRSF11B LAMTOR3 EFHB CD82 RNF26 MEIOC GMDS GPBP1 MLLT11 ANKS1A HSPA2 COMMD3-BMI1 HDGF PAX3 RAB39A GFRA3 C1orf159 CAND2 ADGRL1 IVD CITED2 EBF1 SCAMP1 MCTP2 ENTREP3 DGUOK TEX35 LSAMP DNPEP GP9 MDN1 MCM6 TPH2 POP7 EHMT1 CA5B FOXP1 PCDHB15 DYNLT5 GDF6 FGF19 PPM1E CCDC198 APBB2 REG3A FER FGFR2 TMEM53 CCN2 ARHGAP26 CEP120 EEF2K OSBPL10 SPMIP10 EIPR1 POFUT3 MNAT1 OR5B21 CALML3 EIF3I CDH4 MTSS1 HEATR3 OSR1 H3-3B KLC2 RWDD3 PIK3C3 BEND5 CYP2E1 MICOS10-NBL1 C19orf38 MSANTD3 PLXND1 H3C10 RIMS4 TSPAN10 NEUROD4 ZFPM1 DPP10 IQCC LARP4 DKK3 CLDN11 FAM107A FOXD2 ARID1B SIM2 NAV1 CPEB1 CLIC5 COL8A1 NXF1 UTS2B PSMA2 MRPL33 MAP1A KCNJ11 CDH11 ADPRH KIF2A ESR1 CCND2 ZBTB7B GDPD1 FIGLA RTKN2 IL31RA TMEM154 TMEM185B NCMAP KRTAP5-8 KIF1A SUPT20HL1 PSMD10 PDE2A GPAM TRPM7 KALRN SPICE1 TC2N PLEKHG5 NAT16 CHRNA7 PPP2R2C PLK3 TMEM8B DNAJB2 CDIN1 MED19 TMSB15B ZNF407 MRPL41 HTATSF1 DUSP6 TPM3 GRIK4 IDO2 CHCHD6 HAND1 YTHDC2 SMYD3 ZNF821 LIN9 TYRO3 KDM3B NPAS2 STIMATE ADAM15 CNGA1 NEDD4L FBL STMN2 KCNK9 SDHD BARHL2 ITPR3 CCT3 CCDC28A GSC FPR2 CIAPIN1 PCDHGA1 TBCD PCNT ZNF135 CLYBL QSOX2 SGCZ MSX2 PHOX2A GLIS2 MEPE AKT1S1 CFLAR ZNF395 TMEM44 NT5C2 POM121 ROBO1 MRPS22 UGT1A6 LMTK2 ISG20L2 ZNF844 WNK2 SNAPC2 FBXO21 MEGF8 NKX1-2 NFIA COMMD4 DCAF11 BANK1 PPFIBP2 DRC3 CXCR6 PRKCD NIN DHX36 ABR SDE2 NFE2L2 TAFA1 CCN4 GMPS FBN3 DNAJB11 STK40 EYA4 HPCA PHF3 NCAM2 MSH3 ZNF674 CCDC12 SPATS2 TXNDC12 ERC2 TMEM79 ZFAND3 DHX15 ZC3HC1 KBTBD6 MFSD2A BNC2 USP22 IRF2 WT1 LHX2 TIMM21 WDR25 DKC1 FLT1 F2R ANKS1B RNF145 AATF A2ML1 SNED1 CLCN7 TMED10 LAG3 CPOX PTPRN2 NUSAP1 TRIM23 GRIA1 SYNE1 LAMA4 PREPL SACK1E TLL2 USP51 SH3PXD2B SNTA1 ATOSA AMMECR1L LRATD1 STX5 CTR9 MGAT5B CDK4 IDUA CFAP61 ZNF750 DNAI3 PDE1C FAM47E-STBD1 NPR3 GRM2 PCED1A LEKR1 PIMREG GPD1L PPP1R9B GCSAML EIF4E2 SH2D4A FAM193A IL2RG HOXA10 PRRT2 CCP110 LHX1 ZNF775 TTC7A NCAN TMEM120A NR5A2 HELB CBX1 TPP2 REM1 LAMTOR2 SLC41A2 TBP ZNF3 STK25 PIK3R2 GNAS EPB41 MAGEC3 SDHAF4 PCDH8 SGMS1 STEAP1B SIM1 ST6GALNAC3 SDF2L1 CELF4 STOX2 TP53INP1 RETSAT ADGRA2 PRRC2B FUBP3 WDR90 NFKBID KRTAP6-3 TNKS2 ZNF516 SRSF12 TZMP1 ABCE1 NLK POMT1 DNAJC17 TBX3 FBXO45 NKX6-2 TMEM184B FGFR1OP2 ANKRD33B MAT2A FAM222B TOX2 GPR22 HNRNPUL1 PKN1 CMSS1 IBA57 PPP1R37 HNRNPF CEACAM3 SPSB1 RNF224 ZEB2 OPCML GRM5 SIRAL2 C1orf105 PDPK1 AGL TRIM8 RPL24 IFT22 CALB2 NCAPG2 GNGT1 USP43 CDX2 FAM229B TDRD5 KNDC1 RASL11B GJC3 DUT LOX GPR45 SYNM KLHL14 SUGCT SMYD2 EXPH5 KIZ CBLB MTM1 PEX14 CACNA2D3 LMX1A GALNT18 MRPL27 GBF1 UPK1B STON1 MED1 PIPOX CHST14 MAGED2 NXPE4 EGF COX20 FAM20C RBL2 POLR3B MUC5B GSE1 MAB21L1 CD274 PPP1R3C RBL1 TRIM77 ZNF521 RAP2B TERF2 ZDHHC9 SUMF1 ODAD1 KIF26B GRID2 SALL4 ZEB1 NABP2 CAPS2 RCAN2 AKR7L NOD2 TGFBRAP1 CETN1 ZNF790 UBTF PIAS1 ZCCHC3 DDX1 TSPAN18 ACSS3 KLF1 HERC1 CLK2 OR8B12 ADSS1 MICAL3 MCIDAS SST PRAF2 KIAA1549 TSC2 CMTR2 PIK3R3 IDE EIF1AY MAN2B1 ZNF486 WBP1L B4GALNT4 ZNF292 ALG6 CRADD TLR5 E2F5 H3C7 MTERF2 MXD3 PYM1 TMED3 CALCB BYSL GNPNAT1 MOSPD3 POMC SNRPD3 CFAP206 CDKL2 NAV2 PELO PRKAG1 PIGR DPP6 TFAP2E MBOAT2 GNG4 ZNF827 STK32B CORT ZNF697 KCNMA1 ALOX15 PXN CPLX2 C11orf58 PTPN2 MIMS1 VPS45 HSD17B12 SKOR1 STX2 DISP3 PAG1 COL25A1 ELP6 SACK1G OLIG3 METRNL TACO1 ADAMTSL3 GALNT2 CLEC3A GCFC2 DPY19L2 RHEB CACNA1I GDPD2 PTTG1IP ACTL8 DYNC1I2 ZNF33A LRP1 FAF1 SGPL1 ZKSCAN4 U2AF1L4 MAN1A2 NELL2 ZFAND6 SFMBT2 BABAM2 EPHB2 BEX3 TRAPPC12 PHLDB1 LIN37 FEV EFNA5 ZNF12 LCN12 GABRA1 CELF5 KCNB2 ZNF837 TTC9B FAAP24 OSTM1 COPS4 SHH CIMAP3 PPEF2 PXDC1 CYTL1 ACBD4 EMP1 TULP3 NLGN1 KREMEN1 VSIG10 MSI2 VRTN CHD3 PXT1 LRRC4C ZNF469 CDH22 ZFP3 ZNF438 RORA EEIG2 PALLD TNIP1 RFLNA HCFC1 ARRDC3 HIBADH SPTBN1 CADM1 CADM2 BRS3 ENPP5 PTRH2 FMN2 KREMEN2 ASAP1 SOX1 OTUD3 NCOR2 MAD1L1 PIK3CB ZFAND1 SSBP1 CPNE7 MINAR1 PRKDC BASP1 TPGS1 FBXO47 ARHGAP22 RSPO2 PODXL PEX13 NDUFA13 IL22RA2 WNT2B BCORL1 KDR LGR5 TMEM60 NSUN5 RPS6KA1 ADGRD2 DCBLD1 CCND1 TSPYL5 DLG2 DHX30 TXNDC11 C1QTNF2 TMLHE H1-2 GSDME RECK CBS TGFB2 KIT PLCH2 IL17RA ADCY10 FIP1L1 FAAP20 FAM117A JUP HOXC4 TIMM44 PCDHGA12 LRRC1 TTLL8 NEBL DIRAS3 LRRFIP1 ZNF254 RBM42 MAST4 DYRK2 CDC42SE2 AFG3L2 UBA1 IGDCC4 SURF6 DSN1 DDX56 PPFIA3 HEATR4 QPCT FRMD3 TSEN54 IRX1 SOBP GPD2 LYSMD4 RHBDD2 CCDC106 HACL1 EVI5 RHBDL3 LATS1 MTRF1L FNDC3B CHD2 MROH1 RPL38 DCLK1 ITPKC AACS PRKD1 ADORA2B FGF20 PDIA6 ZCCHC14 TESC SAMD5 CHAT PLCXD3 KLHL29 EPHA6 AR TGFB3 C15orf62 TRPC6 ATP6V1G1 ATP12A TMEM143 RBM47 SRFBP1 NUCKS1 VAT1L COL12A1 TAF8 HOXD11 NR2F1 DLC1 NEU4 MS4A15 KCNV1 PMPCA EBF4 TBPL1 UBASH3A RARA UBQLNL RALGAPB PRKAR1B RPL10L VILL MICALL2 GAL TTYH3 PAK5 FKBP6 MIER1 UPP1 H2BC5 HES1 SEC22C SIRPB1 ZMYND8 FBLN2 RGS9BP SPRR2B TNPO2 HDAC4 RAX ITPR1 GRIN2D TBC1D23 TMEM132C YJU2 SESN2 NEO1 CYP26B1 TSPAN7 GLI1 ACVR1C LPIN1 KAZN TMEM168 PTPN3 UBE2N SRRM3 SOCS2 MSANTD4 KCNQ2 TTC27 HAND2 ZNF638 ZNF597 ASS1 PHGR1 TANC1 EFNA2 ZDHHC11 BCL6 DNAAF1 GLCCI1 IRF7 ITCH CFAP36 IRX2 FBH1 EIF4H UBFD1 ZNF581 PPP2R2B ZC3H8 LYRM4 MCF2L EMC1 ARMC10 HSPB6 OCA2 TMEM94 POGLUT1 NAB1 LHCGR RIPPLY3 RAB7A ZFP69B PKHD1L1 SLC5A7 C1orf115 RARRES1 ABT1 NBN NDUFC1 KLHL5 TNR KIAA1614 CDK13 MRPS18A ONECUT1 KIF13A SLC7A5 PAX1 COL1A1 DPAGT1 CCDC88B TUBGCP5 EML2 VPS53 MB21D2 PRMT3 RAB30 IFNLR1 PAK1 GDF15 GRPEL1 BCL11B DHX35 MYO9B ZNF33B LPP STEAP2 BFSP1 ITGA5 IQCJ-SCHIP1 MYT1L ADCY9 MYD88 CECR2 CEP57 SPRN HMGA1 TRAFD1 DBX2 IFIT2 FUT3 SQSTM1 DOK2 PDK2 OXLD1 FAM149A SMARCC1 FAM219B MEST TBCE HS6ST3 ATP1B2 MAGI2 CYFIP2 SCFD1 RP1 FAM149B1 ZNF736 HDIP1 CERS5 LAPTM4B A4GALT FBXL4 ZNF322 KIAA0040 PAFAH2 DNAH10 ZNF281 FHOD3 LRRC37B ADAD1 WDR26 PIP5K1C DTNA EFNA3 SHC1 DDX42 BFAR ETV7 FARS2 CAV1 NRXN3 TBC1D14 CD47 SLC39A11 PON2 SPIRE2 FGF17 SSX5 TTC19 BMERB1 DNAJC1 ZFP42 LAMA3 ENTREP2 ZIC1 SCN2B SEPSECS FARP1 PLPPR4 KRT34 UNG ARSG AFF3 LHX6 ZBTB16 GEMIN2 CAMK2G CCDC70 LRRC14B VKORC1 SH2B3 LAMC1 KPNA3 TMEM230 OR10H3 PAX7 HS3ST3B1 GLT8D1 GLRX5 LMO4 SLC17A7 TMCC3 BAZ2B KCTD12 TCF4 PAPSS2 SORCS3 TRIM32 ST3GAL3 CACHD1 PLCG1 LRRC59 FCRLB SOHLH2 KBTBD8 MAP1S TRIT1 PPT1 FLCN CCNB3 RNF17 LAMA5 DDIT4 MSRB2 LTA4H CYB5R4 EED BZW2 NEK4 MPRIP ACHE ASB2 NRGN SKAP2 NUDT22 SNRK PCDHB6 PCDHGA8 KRABD1 CCDC181 NCK2 KCNA4 ADHFE1 LDHA COPS9 C19orf12 WNT10A FOXO6 FRMD5 SLC39A6 HOXD10 JAKMIP3 ELFN1 PCDH15 LSM5 ZNF559 CSTPP1 COPG2 FHIP1A MAGI1 ATP7B KRT80 CAST EIF3B NCCRP1 CDR2 CDCA3 CAMSAP2 KCNS1 SSBP3 TOP1MT AIF1L TSPAN4 NREP PSME2 ARHGEF25 SBK2 GTF2E2 PRKCZ TESMIN SORCS2 EXOSC6 ELL2 PRDM1 RCOR1 SLC25A22 DNAI2 GPAT4 MTCH2 ZNF467 RASL12 CACNA2D1 GABRA2 SF3B5 DUS1L MORC3 PTPRJ XCR1 HOXB2 SOX3 GAL3ST2 RDH12 EDEM3 KL SHISA9 TCF7L2 WFDC2 PSMC1 HSP90B1 BCLAF1 SMIM12 NOS1AP PCDHB14 DPYD ZNF439 BCAR1 OLFML2B ZNF525 WDR83OS CD40LG GCNT3 VIPR2 ASPH CD247 POU3F1 ADGRG7 OCSTAMP NKX6-1 ALKAL2 GULP1 WWTR1 LAMP1 RNF4 SP9 ZNF385D SUGT1 FHOD1 SHARPIN IQGAP2 TADA2B AMDHD1 BLVRA HMX3 DCTN6 BDNF SH3GL1 SPRED2 CNKSR2 MON1B GSTM4 TRABD2A BFSP2 BEND4 SLC4A2 NAPSA MDM4 SLURP1 SLC22A23 TBC1D7 NEU3 JMY SLC39A14 INPP5E SEH1L CLIP2 SECISBP2L ASPSCR1 GRP FBXO42 FBLIM1 RNASEH1 TGFB1 DAAM1 HIVEP2 PPIA HS3ST4 MIA3 MNMIP1 GBE1 SSC4D ASH1L STON1-GTF2A1L KATNAL2 PCDH19 FABP3 CNOT3 MOB3A MYBPHL WNK1 VSTM2A VEGFA ZNF530 BIK SUPT20HL2 GFRA1 ARHGAP5 TMPRSS4 SRP68 ZNF610 EFEMP1 CDO1 TTC22 ABCC9 PIP5K1B CRYGS TAMALIN FNDC3A PRKAG2 PHC2 HSPA4L GFI1B TAF9 TREML2 SFXN3 PYGO1 DNAJC14 TMEM200B RHBDD1 ZKSCAN1 RNF157 CD46 PI3 IFT81 ADAMTS5 FBXW11 TAF1D FRRS1 CHLSN NDUFB6 SLC16A5 RPS6KA3 MNX1 SEMA6D KLHDC8B TCERG1L HIP1 MOSPD1 ITGB1 SCARB1 KLHL27 KPNA5 EIF4G2 PCDHGA6 FOXJ2 ISL1 PCDHB4 TECTA HMCN1 PCOLCE ZNF627 PXK PCDHB11 SLC38A2 PAX2 KCNH4 PAM ZBTB20 MORF4L1 LDHB EXT1 FTCDNL1 PSMD3 DRGX THSD7B SLC12A7 TSPYL1 SIRT6 SLITRK4 SLC38A1 KCNN1 AHDC1 NXN VPS50 CUTC PLCXD2 ZBTB33 IL10 KIN STYX AKAP8 FBXO3 RSBN1L CERS1 NKX2-5 ZHX2 SHISA6 SDK1 LDB1 EIF1AD PWWP2B DLGAP2 CRTAC1 ZNF613 MOSPD2 FTH1 UTP18 PDE11A VCPIP1 HOXA4 TMA16 CCDC40 TUBGCP3 OSBPL3 PLEC FAM81A CDK8 SERPINE2 MITF ZFHX3 TMEM273 RIPK4 XKR6 CHMP2B WNT5A FOXC1 TVP23C SRI SFRP2 HEY2 CXCL6 ZBTB40 TPCN2 MXI1 GPR179 NCKAP5L MYL2 LARS2 LRRTM1 CEP112 OSCP1 RUFY1 THY1 TRMT61B VPS37C ADO CALU KCNJ6 DOCK1 EBF3 CIROZ ALG13 RFC1 SERINC3 POLI OR1D5 FBXO9 LARP1 LTF SPTY2D1 MAFB NEK7 RPL30 NAV3 ZNF397 TRAPPC9 STK17A EGR3 FAM111A SH3BP2 SNX20 RAB3C MRPL48 CNNM2 ALDH1B1 MED17 TMEM240 DOCK4 NSUN6 RPA2 RRP12 MYOD1 CEP135 NUPR2 SORBS3 HTR1E PI4KA DUSP5 NTF3 INAFM1 VGLL4 MASTL DTNBP1 FBXL13 PITPNM1 ELF1 ECE2 BORCS7 NR4A2 KLHL20 ELAPOR2 SMAD3 CIBAR1 RALA NCAM1 ZNF429 SGCE SCAF11 PIGL GATA6 TAPT1 TRIM67 GJB2 CAMK2B OXSM NWD2 FOXB1 NOC3L ARX GRAMD1A ADGRB1 SNRPD2 KLHL23 TPRX1 STN1 PACSIN2 PRDM14 BCOR FADS1 MPPED2 RIOK2 TEX30 HEPH ITGA11 SERF2 VGF SULT1A1 ENPP7 KCTD15 SPATA21 DNAH6 TMEM41B OTX1 LRRC45 ASIC2 ASIC4 WRNIP1 METTL2B ATG4D CACNA1B ZNRF3 PLEKHB1 RNF182 CRPPA MSX1 CYRIA ATP2A3 PRICKLE3 LBX2 SERTAD3 CATSPERG ENGASE SESN1 CENPV LRRC2 EMILIN1 FOXK1 EMX1 RUNX2 KCNA3 HOXA3 ZDHHC18 C13orf42 RBFOX3 SSC5D TSC22D3 SEMA5B LOXHD1 QSER1 EHF CAPN13 PRDM8 NUAK2 RIPOR2 CERK EN2 DNAJC6 PNKD ZNF195 RBMXL3 SERPING1 ANKRD50 KLHL22 ZNF860 CALML6 PHTF2 PAK3 PPDPFL AMZ1 AQP10 RBM24 STS KIRREL3 PPM1G VCAN HELZ METTL25 MECR SLCO3A1 EEA1 SPECC1 FANCD2OS RPS5 SH3BGRL2 CDC14A KCTD3 RPL3 IGFBP3 RBBP7 URB1 STMN1 PSD3 CCNA1 MGLL NR4A1 RIMOC1 CDC16 STRN4 ZIC5 EYA2 SRGN MAP4K4 HOXB3 USP49 MAJIN BTAF1 OSBPL9 ZFP41 BRMS1 CHGB PTGER2 ZC3H10 TCF20 MRPL1 GRAMD1B IL1B MIPEP DNAAF4 ADH6 SPHKAP ENOX1 RAB11FIP5 TMEM63C PCDHGB4 IGSF11 VOPP1 GPRC5B EXOC2 NPC1 LTBP3 SLC27A5 IP6K2 DDX20 SYNPR CCNT1 HHEX GFER CACNA1H GABRB3 TMEM131L SP100 ZNF277 CAPN5 GADD45A CRYM FAM13C FGF13 OMA1 PIK3IP1 CPSF6 TFAP2A HIF3A NUDCD1 C22orf39 FBXO27 WDR89 SMARCD3 KCNMB4 AREG XIRP1 DSCAML1 HOXC6 LIPF STARD4 SLC38A10 BTG4 PCDHGB1 NMNAT2 AFAP1 CEP85L NF1 ZBTB7C CHST15 REDIC1 PSD4 GSTO1 RBMS1 MAGEA4 EIF3D SMAD2 ZFP90 ZNF138 INTS4 GTPBP3 GTF3C5 MTCL2 RBM38 ETNPPL ABLIM2 MEIS3 GRK7 SCNN1D UPF3B SHMT2 DYRK3 SALL1 ASGR1 ITPRIPL2 HCCS CEBPZ PSMF1 SRPRA PCDHA5 POLR3E NGDN NT5M H4C6 LMF1 RPH3AL ARB2A C14orf93 PROCA1 SLC24A2 ZNF628 CBFA2T3 RIMKLB CTNNBL1 WNT2 SMCO4 PWWP2A HELLS RPS15 CTF1 WDFY2 ELMOD2 DERA SBF2 COL4A1 RNF150 ZNF665 AKAP12 PDE4B SH3YL1 HMCES OLFM1 RFXAP
